Paper: PMC10039532 (part 1 of 4)
Gene lists read by software from the paper's tables and supplementary files (Rummagene). Names were converted to human gene symbols, whatever the organism studied; row order is not kept.

Column: 13148_2023_1462_MOESM11_ESM.xlsx-colec_all_fib-Unnamed_9
Caption: Additional file 11. List of UC-specific fibroblast DNA methylation signatures at diagnosis associated with colectomy through two years
Genes (43): UCP2, SLC47A2, KCNQ4, VGLL4, ALKBH3, NEDD4L, ZC3H3, LARP1B, OR51Q1, BGN, TUFT1, CEP120, LDHA, NAV2, FOXN3, PARD3, RHOBTB1, CYP3A7, XXYLT1, FGF8, UBA5, PTPRN2, DPY19L4, ALDH16A1, ACE, PBX3, LIMS1, ZDHHC23, DIP2C, USP49, MCEE, ARL16, SMCO2, MICOS10-NBL1, AKAP13, ARL2BP, TAS1R2, GPATCH2L, PNLIPRP3, KCNK13, MARK2, TAOK3, EIF2B3

Column: 13148_2023_1462_MOESM2_ESM.xlsx-A_DNAm_on_UC-Unnamed_8
Caption: mucosal DNAm profiles shows a decrease in the proportion of epithelial cells (p < **2**)  Additional file 2. List of UC-specific epithelial DNA methylation signatures and pathways
Genes (1772): MYO5A, PIK3R5, ARHGAP42, BANP, LRRC8D, LINS1, ANKRD36C, ZNF638, ATP11A, PRKAR2A, VAPB, PTPRE, SCARF1, FANCC, TSPAN12, NOD2, GNA11, HOXA10, TMCC2, NSD3, TANGO6, CCL20, EPN1, FURIN, SLC35D2, PBX4, HLX, KLF13, LPAR5, MICOS10, SH3YL1, SBNO2, GIMAP7, PLXNC1, BCL11B, SLX4IP, LRBA, ALDH1A3, NT5DC3, AMBRA1, MAPKAP1, TMEM242, C1QTNF1, PPP1R14C, UPF2, TP53BP2, DAPK2, ARMC9, CD84, TTC3, PLEKHS1, MYH2, CHD3, ELAVL4, ZFPM1, CFAP92, RPRML, RNLS, PTPRO, SNX31, RHBDL2, VCF1, ABCG1, IQCK, DOK4, PKD1L3, LIMS2, BTBD19, TMEM204, VIL1, GRAMD1A, NUP214, GABRA5, HIVEP2, SORCS1, PIP5K1C, PTPRC, AVIL, HEATR5A, HEXB, EXOC4, CPT1A, MS4A8, DOCK8, CCHCR1, MICAL3, ESR1, RGL1, DGKH, MIX23, APOLD1, FER1L6, AKAP13, PXYLP1, PKDCC, GARRE1, COL23A1, C10orf90, TRPC6, MBTPS1, SECISBP2L, SACK1C, AKTIP, DGKD, RAB8B, RTN4RL1, RHOJ, ABCC11, RECQL5, HSP90AA1, ARAP1, SURF6, CD82, ZMYND11, TCERG1, ACLY, B4GALT1, CREB5, PHLDB1, NSL1, GRIK4, TFIP11, CNOT11, SYNM, AIM2, TAF4, MAPK10, PPARGC1B, MELTF, ANKRD44, POMT2, TTLL4, KAT2A, CTDSPL, SSX2IP, TMPRSS3, INCA1, TEX35, ATP6V0D1, EPPK1, SFMBT2, KLHDC4, IFFO2, THRA, TGFB1, ANKMY2, APOL3, NMRK2, TMEM131, SLC25A20, RNF214, SPIDR, IQSEC1, RASA3, ARHGAP45, ENTPD6, TRMT44, METTL13, DGKQ, CNNM1, DDIAS, GSPT1, TRIB2, ANAPC2, NOXRED1, ZFP1, RPS15, SARM1, FRY, TRPS1, CASZ1, DPP9, SERPINF1, LMTK1, ERRFI1, ALAD, WNK2, DNMT3A, IGF1R, SH3RF2, GRAMD1C, CENPN, PKP3, RARB, FRAS1, SEC23A, PCBD2, HAL, FSTL4, PPP3CA, DLGAP1, ENGASE, SLC22A4, MTSS1, IKZF3, CPEB4, SUMF1, KCNE3, FBXL13, DNASE1L2, CD28, TMEM63A, BPHL, TNRC18, MPIG6B, CDC50B, AQP8, ZNF274, ST6GAL1, PCSK6, EHF, CAPG, SLC4A2, FHIP2A, MCEMP1, ZCCHC10, KCNK10, CAPS, FGL2, SLC25A34, IQCB1, STOM, LY6G6C, RABGAP1, RAB17, RIMBP2, RNF157, METTL14, MAST2, FBN3, AGPAT5, SYN3, DTNB, DNM3, ARID1B, PAK1, PSTPIP1, ZNF365, TPTEP2-CSNK1E, F2RL3, ARID5B, PTPRF, ZNF282, MPST, CASR, AMMECR1L, ZC3H12C, KCNQ1, ANKFN1, TK2, ERC1, LLGL2, DNAJC3, ATG4D, SYNPO, TSPAN18, SLC6A19, ULK4, TRMO, BLCAP, MBD2, GINS2, CMYA5, PCM1, VIPR1, KLHL28, MOGAT1, ZDHHC14, PRDX5, GPR160, FCRL1, TMED6, RAPGEFL1, GRSF1, PLA2G12B, WDSUB1, ITPK1, FBLN2, TFDP1, RFX4, MYH9, XAGE5, APPBP2, STK32C, C19orf38, LRIG1, PRR5L, MTF1, ACSL5, CPT1C, FOXP4, CHDH, SH2D3C, CD7, TBCCD1, PABPC4, GAB1, ZNF580, RARS2, EXOSC7, ARHGAP22, FOCAD, UBR3, CCDC136, CMIP, CD58, LYSMD2, RPS6KA1, LRRFIP1, OVOL1, ITGB7, TTC16, PCCA, MAP2K2, CYTH4, RAB3GAP2, DYSF, RCAN1, FARP1, PLEKHM2, HDAC7, DTX4, GDF15, FANCD2OS, LINGO1, DNAJC7, NFATC1, CASP6, TECPR2, FOXJ3, CPSF4L, SNAPC4, ARHGEF16, TFF3, BRME1, SRCIN1, BCL2L10, CDC14A, PIP5K1B, RND1, PARK7, QNG1, MYO15A, GAS7, TCN1, PAQR5, DOT1L, MYH11, EZR, CAPN15, WAC, UBE2C, FIG4, CCDC69, ATOX1, PCSK7, TMEM156, ZNF804B, PGBD5, RAMP1, ZNRF3, BLK, RICTOR, ST18, SYNJ1, TXNDC8, TRAPPC9, NHEJ1, ADAM12, SLC25A25, ALPI, ZC3H12D, CAPN2, SLIT3, HOXB2, SMG6, TSHZ2, BICD1, KCNC4, PDK2, CAPN13, NLRP1, RALGAPA2, ZNF169, TTC33, ARHGEF7, RNF213, AFF1, NEDD9, PLEKHO1, LY6K, MGLL, JMJD1C, PUF60, RRM2, HOMER1, RAI1, PRDM16, RBMS1, MAP3K5, LAMTOR4, EPS8L2, IL18RAP, RUFY1, SAYSD1, TNFAIP2, BICRA, PRKAG2, DPH5, FNBP1, LYST, SCLT1, RAI14, PTDSS2, TCF7L2, TSPOAP1, SYTL3, STARD3, SH2D2A, RIF1, FN3K, ATP2B1, SPON1, SKI, TBCD, MAP4K4, BID, RET, IRAG1, RABAC1, MAP2K6, BIK, CFH, CTNNBIP1, ADARB1, ADAM19, FGFR4, RCN3, STAMBP, PRKCB, CRACD, ZNF775, ITGA9, RNF122, JAKMIP3, ANKRD12, GSE1, FRMD5, DENND11, EPB41L1, CFAP57, CARS1, PTAFR, TBC1D22A, ADD3, SIRAL1, KATNA1, CANT1, SLC4A8, PACS2, ME1, CAPZB, CAMK2B, CHST15, ERN1, INPPL1, ITPKA, CLC, FAXDC2, PPP3CC, SLIT1, CACNA1A, XKR4, GREM2, NACC1, CUBN, KCNE4, ZSWIM6, EXOC6, DYNC1LI2, PRR12, LDLRAD4, ATXN1, CASP1, CXCL12, MTMR11, DYM, GLYATL3, SGPL1, SETBP1, TPD52L1, DDX31, NTMT1, MECOM, TNFAIP3, FLNB, RBP2, ASIC4, CASP5, TUBD1, KLF6, TRIM25, DAAM1, LY75-CD302, SNAI1, MAD1L1, SKAP1, RHNO1, LGALS4, SLA2, CCDC18, AGPAT3, SDK2, ING2, ARPC1B, COX7C, FAM13A, FBXL17, SCARB2, VPS13B, ROMO1, CDK19, C2, GDA, DENND1C, CNOT1, PLAT, DIP2C, MED12L, WDFY3, TMEM50B, TOM1L2, IVNS1ABP, BCAP29, MTUS1, ILRUN, DYRK1A, ANGEL2, ACSS1, FAM135A, KYAT1, LRRC9, VEPH1, AHDC1, VWA7, RECK, PSMD9, MRTFA, ZCCHC14, OSBPL7, ZNF507, PRDM13, R3HCC1L, ARHGEF37, ST3GAL5, RHPN2, LAG3, SDHA, MYO10, RPUSD4, POLN, LIMA1, TOP1, SFN, VPS37C, NRXN2, MORC1, SOX5, CCL25, SLC6A20, MCU, HNF1B, TNIK, MARVELD2, C19orf67, DISP2, FAT3, CATSPERQ, LMO7, GIMAP6, ELMO3, FBXW7, GRK5, TAX1BP1, ARHGAP26, VPS9D1, DSCAML1, RETREG1, NCK2, CAMTA1, MINK1, BTLA, GALNT2, BSPRY, TFF1, RHOH, PEAK3, NHERF4, NR1I2, TCP11, TMEM139, KDM4B, UBL3, SPTA1, TSPAN7, GMDS, COL20A1, NEDD4L, PKIG, MAN2A1, XPNPEP1, SLCO4A1, CAMK1D, PLEKHA2, RSF1, EXOSC10, THAP12, AOX1, TSPEAR, MICAL2, BAALC, ZEB2, DEGS2, COQ6, TAB2, C1orf162, LARP1, TAGAP, CAPN9, MADD, MACF1, INPP5A, BACH2, XYLT1, ZC3H4, HERC2, TBC1D10C, STARD7, IKBKB, RABL6, ADAMTS2, SLC1A3, FXYD4, SVIL, SULT2B1, PIK3AP1, CAMK2G, AQP1, CPN1, RGS12, TAFA3, CAMKMT, MR1, CLNS1A, KCNK7, CLCN1, ISX, FOXO3, ZNF512, TLR1, MCCD1, C3orf52, CUTC, RNGTT, PACS1, MUTYH, NCOA3, HIF3A, TDRKH, REG1A, NHSL3, KLHL29, LTBP4, UBE2G1, SEC16B, CDYL, MBOAT7, ARHGEF10, ZNF671, UBE4B, CLSTN2, FAM76A, FOXK2, RASGEF1C, ZMIZ1, GNA12, NUCKS1, DNAAF5, TMED10, IFITM1, VTCN1, FLT1, CRAT, NRDC, SMPD3, PTPN22, HS3ST3B1, QSOX2, NOSTRIN, CARD11, SLC39A5, GNGT2, NTM, SPNS3, AIFM2, FZD6, TNS3, PHACTR2, LRRC8A, PATJ, FAIM2, ANXA4, PIP4K2A, ECHS1, MAML2, SNX18, CLASP2, NIBAN1, B3GNT8, DEAF1, DUSP1, NEK5, GP1BB, ZMYM3, APPL2, PRKCH, MAST4, DOCK7, ABCB9, CHST6, PBX1, STK11, CLDN7, NTRK1, MB, GOLPH3L, SMARCD2, ANKRD9, CUL3, NLRP6, LRCH1, NPHP4, PPP1R18, RAB27A, ATP8B1, SIPA1, AFAP1L2, AKNA, RCC2, PUM1, NOS2, NUDC, RIPOR2, CNOT6L, EPB41L4B, RGS6, MCTP1, SLC7A7, DGLUCY, SLC16A5, CACNB4, SIPA1L3, GPR35, MGAT5, LSM2, SMCO4, NOS1AP, SSBP3, GLP1R, CACNA1C, ABL1, UBASH3B, MACC1, SLCO2A1, MGA, ASIC2, MED13L, ELP6, USP2, ABHD2, ASAP1, GLTP, GATA6, ZNF572, UBE2F, KEAP1, LRIG3, RASGRP2, GPD2, DEPDC4, ENTPD5, RCC1L, G3BP2, ASB2, COL9A3, NHLRC4, CKMT2, RSKR, EXOSC4, CPA6, CYFIP1, MSI2, GRAP2, TMEM86B, TRAF3IP3, MTA1, DSE, SLC2A6, METTL21A, ARHGAP24, IL17RE, STIM1, CYGB, AMHR2, RAC2, PPFIBP2, SNX20, SF3A1, SP3, SGF29, VIPR2, CLDN19, FOXK1, TSC1, PAX6, WDR37, EML2, CALHM3, SERPINB5, ZNF236, DOCK5, KDM2B, UBAC2, MAGT1, SNX11, EEFSEC, AFG3L2, CIB4, SESN1, TEX2, ADCY9, KAZN, MLC1, ADAP1, SLFN5, RAB11FIP5, PURG, GRAMD2B, SNX32, FNDC3B, ZDHHC7, TPST2, C12orf42, LPIN1, SCG5, ABLIM2, TOMM20L, CHD5, MAP3K13, FECH, MED24, TENM4, IFFO1, RASGRP4, PLB1, STK10, CLTC, SYNE3, BMP2, PELI1, CELF2, ATP2C2, NUDT5, AK9, BMP2K, CTDSP1, TPM1, RBBP8NL, TLR5, PSD4, TP53INP1, COXFA4L3, SLC5A11, REM2, PPP6C, GPR183, CCDC88C, AIFM3, THADA, VWA3B, STAU2, SORBS2, GIT2, LRRC38, CPAP, UBP1, TGFBR3, CCDC146, BAHD1, AHNAK, MYT1L, ATG7, ZNF395, UCK2, MDGA2, LYRM7, CGN, MACIR, SLC15A2, COL25A1, GPR15LG, FAAH, PLCG2, UPK1A, RNF145, CTNNA2, ATOH8, NUBPL, PNPLA1, VPS53, VWC2, RCOR1, PRKCE, IL17RA, TMEM178B, RPA1, JMJD7-PLA2G4B, PITPNM3, ACP5, PPM1H, MYO18A, CPEB3, RUNX1, BTBD9, MAP7D1, SCN8A, MEF2C, SMAD1, QRSL1, WNK4, SIK3, PGM2, RNF41, FBXO17, CAMKK2, PGM1, MYCBP2, SHANK2, SNAP47, POFUT1, ARHGAP15, PDIK1L, GNB5, LHX6, SDCBP2, NFYC, GOLM1, PLA2G4E, SLC17A8, RXFP4, ST3GAL4, RNF216, SNX30, CCN5, KCNN3, ABHD11, CCR4, MAP2K1, MIB1, LHFPL3, H2BC13, MMP24, ARL15, B3GNT2, MVK, AP2A2, PPP2R2D, CYSLTR2, QTRT1, IL21R, SLC19A3, FYN, CTSE, EEF2K, FOSL2, BST2, PLA2G6, LMTK2, SPATA13, ABHD12B, GXYLT2, STARD10, EPHB3, ST8SIA4, PANK1, DUSP4, MCC, TAF2, CCND2, RFTN1, TMEM184B, LEFTY1, MARF1, CDK14, NMT2, CALHM2, EDRF1, PDE1B, URGCP, SIM2, RANBP10, COL4A1, KIF26B, LDLRAD3, CD53, BEND3, TTC28, CTSG, ZFAT, TANK, EHMT1, TRAF3, CRADD, FHL3, AGAP1, REXO2, NCOA2, HECTD1, WDR25, PARP11, IL16, CCSER1, OR5D14, RER1, CDC42BPB, AP3D1, ACAP2, TRAF7, PNLIPRP1, TENM2, INPP5K, FLCN, SLC51B, PIK3R3, SLC38A1, SCARB1, FAM167B, TPP2, ARVCF, ALPL, ITGA6, ERGIC1, PPARA, PLEKHA6, CXCL3, LCP2, BABAM2, TOM1, SIM1, NR0B2, RPS6KA2, MPC2, COBLL1, SH2B1, KDM1A, ELF1, CAV1, DGAT2, TBC1D1, XRCC3, QSOX1, CDH1, SEMA6A, CCDC88B, CAMK2N1, PSAP, TMEM108, TST, TRAM2, P2RY12, ARSA, CD93, FOXN3, NHERF2, TACC1, LPCAT3, VIPAS39, ARB2A, XPR1, ORAI2, SLC39A4, FGGY, MCPH1, HK2, EXD3, ZNF511, MFN2, LRRC23, DCDC2B, FOXA3, UPP1, ERBB2, RAB5A, PRDM2, AGO2, RNASE4, SGK1, NDUFA6, PRR15L, MX2, KSR1, LTC4S, B3GALNT2, ESYT1, OSBPL1A, PGCKA1, ACADS, ADSS1, ADAMTSL1, HIBADH, FIP1L1, TULP4, RPRD1B, MAN1A1, ROR1, HK1, ALPK2, CUL1, PTCH1, KDM4C, INPP4A, TTLL10, TTC27, MAML3, EPHA6, CA9, CD248, ASCL1, CD4, ADGRF1, CFLAR, VAV2, RPTOR, MMRN1, FMNL3, URI1, SMG9, GNAI2, ADGRV1, FAAP20, BMP7, SPATA16, GTF2B, ADGRG5, GPATCH1, CUEDC1, ZNF91, XRN1, TBC1D16, PPARD, HRK, KATNIP, CSNK1E, NACC2, INPP5F, ASPG, PRKCZ, THSD4, NAV1, CELF3, RNF166, ZBTB16, SPINT1, CTBP1, SAMSN1, ARTN, LINGO3, ITGB4, GPR18, FAM168A, ADPRHL1, USP12, ACCS, ETV6, GALNS, LY6E, PLCG1, TXNRD1, CELF1, GCSAML, LAMC3, RTN4RL2, CTBP2, EXT1, ZFP64, CNPY4, CD69, FABP3, ADGRG1, BMERB1, SETD3, CUX1, IFT54, ARHGEF3, B3GALNT1, CLRN3, USP37, TAMALIN, DNAH7, MAMLD1, BASP1, HNF4G, DAPP1, COL4A2, PDPR, MCCC2, PPP2R5E, MTA3, MTMR14, PHLDB2, RAD51B, KLF7, ABAT, GTF2F2, SND1, LOXL4, ZNF827, SRC, IL1RN, EPN2, CLASRP, GPX5, PARN, FEZ2, ACTR3C, STX6, CLYBL, PFKFB2, KCNMA1, GPT, WWOX, SNPH, CRYM, SPHK2, LRP8, DENND2B, AMOTL2, RARRES1, VAV3, DIP2B, PRDM10, ITSN2, TMEM51, CD34, ETS1, VSNL1, NR2E3, POU6F2, KIF17, ODC1, C1orf74, FADS2, SERPINA3, VWA1, SHB, AAK1, SLC12A6, NOL4L, CD48, RAB4A, CNTNAP1, SEMA4A, CNNM4, PALLD, EPSTI1, IL2RA, STK17B, RAB1A, ACAD9, PPP1R16A, SDCCAG8, MAP1LC3A, SPRR1A, ANXA6, PREP, ZNRF2, ADPGK, TCF12, DLG5, YPEL5, WDR35, SH3RF1, CYRIB, PIAS2, PRDM8, IL5RA, FGFRL1, SLC25A45, MIOS, GPX2, SPRED2, CHMP4B, PFKFB4, CRTC3, SELL, SLC22A12, RREB1, GALK1, CHN2, CCDC158, CDC42SE1, PLCB3, RBM47, AHRR, BCAR3, F2, CLDN4, TMEM40, NCAPH, SNED1, TPPP, ITGA11, SYNE2, METRNL, SLC7A1, HOATZ, ZC3H7A, SCHIP1, GRB7, FMNL2, SRD5A3, SNX4, CAMK2D, IKZF1, COL28A1, USP31, ELMO1, NUMA1, DNAH17, EAF2, GSS, CCN4, WSCD1, PLPPR2, PRRG4, KCNIP1, FERMT3, LAMA4, LARGE2, SMOX, MRPL1, ANO8, SDC3, BAIAP2, SFMBT1, CDKAL1, KDM8, ESPN, MYO1A, TOLLIP, ADAM28, UBE2E3, PIK3R2, DNAJA4, SEC14L5, ADARB2, PPP1R16B, BACC1, SHLD1, ST3GAL2, EPS8L3, SHF, SLC11A2, SLC51A, MAPK8IP3, CDON, MLLT3, SLC67A2, RUBCNL, PLEKHG6, CSDE1, SCAP, TMCC3, SLC27A5, STING1, UBA7, CERK, ABR, PDE4D, HNF4A, RTL6, IL6R, MGAT3, FTCD, FRMD4B, DENND5A, CMTM3, TDRD9, PEBP4, TP73, RAB25, C21orf58, SMARCA4, INAVA, AKR1B15, TNFSF12, FAM3C, MGAT1, JARID2, CGNL1, GFRA2, NT5M, RABEP2, GREB1, CLNK, CA8, WNT9A, CMAS, PALM2AKAP2, BCAS1, TNIP1, ANXA11, ATP2C1, MACROH2A1, DGKZ, ANKRD11, SLC43A3, AACS, ASPH, DNAH6, ZNF695, USP36, PPFIA3, CLCN3, AHCTF1, SLC12A2, KRT8, TMEM101, PEMT, APLP2, PAX3, PDE4DIP, EDN1, SMURF1, AK4, KCNQ2, NMT1, ROR2, F2RL1, PIK3R6, MYADM, IQGAP2, GPR17, PRSS23, IL20RA, HSPG2, SLC5A9, MYOM3, TBC1D24, OXR1, LRRC8C, FUCA1, PPP1R37, AKAP9, CFB, MINDY3, TGM5, AOPEP, PIK3C2G, TMEFF2, SACK1E, ZNF710, POU2F1, SULT1C4, WIPF1, SSH2, SMO, PEDS1-UBE2V1, DENND2D, TMEM164, CARD10, FYB1, NEU1, GDF6, CNOT8, ZNF839, PLEKHM3, GRID2IP, QKI, SCNN1A, MLXIP, ZFHX3, PRAG1, GARIN5B, PAPLN, TC2N, GRAMD2A, MACO1, CDC42BPG, BLNK, COTL1, TNFAIP8, SLC9D1, MRTFB, FBXO34, PTK7, SEBOX, JADE1, C2orf92, PLA2R1, DOCK11, CXCL1, CPM, COG7, SLC67A1, POU2AF2, FHAD1, MOGAT2, GMFG, GDPD3, STEAP3, SGMS1, WDR17, CDIP1, PEAK1, TRAPPC4, ACSS2, SLC45A3, MCTP2, ASB1, TRAT1, BTF3, NHERF1, HNMT, EXOC2, SMAP2, FXYD2, KDM7A, REEP1, LIMD1, MYO1E, ZNF592, SNX8, TRIO, FOXP1, IVD, UBR4, RAB11FIP3, RXRA, ALDH3A2, SLC44A1, SOX17, DIPK1A, FGD3, ARHGAP25, MORF4L1, IGFALS, SLC38A3, RTF1, HIVEP3, SPPL3, OPA3, KIAA1958, ICE2, SH2D4A, NOTCH1, PIK3R1, LEFTY2, SDK1, ANXA13, RAC1, AKAP5, PASK, ITGB8, NUAK2, QTMAN, FAT1, ZNF804A, TM9SF4, FLI1, MYO9A, NOP58, GYPC, CD1C, RAB11FIP4, FNTB, IMPA2, VTI1A, TRIM71, KCNIP3, ACAA1, ADAM23, MCM3AP, TMCO4, IL2RB, MEF2D, TBC1D5, PITPNA, GTPBP10, GNAO1, TMEM121B, TNFRSF10A, SPRY2, GCSAM, NIN, SIK2, COG5, RALGPS2, HPCAL1, SPAG8, ARHGEF1, CDKL1, GLYCTK, TMEM229B, CAPN8, SCAMP5, VPS13D, GAST, ERI1, DEPTOR, TSPAN3, MAP1B, ADAM17, STARD8, ERLIN1, TCF3, EPHA2, MTERF2, UBR5, HSD17B6, STX19, TMIGD1, GTF3C3, IGF2R, CNDP2, ABTB2, CDKL4, DLGAP4, NRP1, MTURN, FYTTD1, STK3, KANK1, RASIP1, RNF19A, FBXL20, RAPGEF4, COQ8A, MAPKAPK2, PROM1, EVL, FTO, SLC9A1, PPIF, MUC12, EGFR, FMNL1, DNAJC5, DMBT1, SH3PXD2A, CLEC1B, LIMK2, PRPF6, CALD1, DCHS1, IMMT, MYO1D, LRTM1, LIMK1, ATXN7L1, RNF121, C8orf34, NUP50, PLEC, CMKLR1, SLC24A1, RIN3, MYLK2, ZNF516, MAST3, SLC9A3, TGFBI, APBA2, CREB3L2, ELK3, SORL1, UBA2, CACNA2D3, PRKN, CERS6, TPCN1, HOXA4, PANK4, PRMT7, HDAC4, GCNT2, IFT140, STARD13, CHLSN, SIPA1L1, TP53BP1, CBFA2T3, TRERF1, NDST1, ZC3H3, TMEM87B, TTC9B, CDC14B, RASA2, DUSP2, PTGDR2, CCDC80, MAP2K3, SYNGAP1, PTK2B, INPP1, DHCR24, DAB2IP, MIDEAS, ARNT, SPINT2, ACSF3, FLYWCH1, LFNG, POR, SLC7A11, ZC3H18, TASOR2, ACOXL, HEG1, AKAP10, NECTIN4, TMEM175, MPRIP, MED30, C6orf89, UBE2H, ZIC1, MBNL2, SMIM12, UBE2J2, ACACA, TIAM1, SPEG, ANTXR2, UPP2, CCDC85C, MERTK, CCDC33, PGAP2, CBLL1, KIT, KY, NEURL3, PIK3CG, CHRNA6, KLHL35, ACTN4, SLC25A47, ABCA4, ARFGEF2, ASH1L, CHST11, TMEM8B, PSMG4, GPC6, CCKAR, TARBP1, ALDH3A1, EPS15L1, TXLNB, PRKAR1B

Column: 13148_2023_1462_MOESM2_ESM.xlsx-B_DNAm_on_Gene-Unnamed_8
Caption: mucosal DNAm profiles shows a decrease in the proportion of epithelial cells (p < **2**)  Additional file 2. List of UC-specific epithelial DNA methylation signatures and pathways
Genes (1041): TOP1, IQCB1, CARS1, TP53BP1, COG5, URGCP, SCAP, CLDN7, CD248, PPP3CC, ARTN, ENGASE, SNX20, ASAP1, EEF2K, TNFAIP2, ESR1, SACK1C, RAC2, NUP214, DGKD, PTPN22, CD53, CA8, NMT2, DAAM1, HEG1, SH2D3C, AK4, PTPRO, RPTOR, MACROH2A1, SMCO4, MIB1, RAB11FIP4, MED12L, GPR35, DOCK7, DENND5A, NT5DC3, EAF2, MINDY3, ZNF638, SMAP2, MBOAT7, HLX, CCDC69, SLC25A34, FCRL1, LIMS2, CD58, COL9A3, RASGRP4, PPP2R2D, F2RL1, SURF6, IL2RA, GAB1, PGAP2, TSPAN18, EXOSC10, CAV1, ETS1, DAPK2, THRA, SLC2A6, CD7, FUCA1, CSDE1, TMCC3, RPS6KA1, TSPAN7, FER1L6, ALPK2, CCDC85C, OSBPL7, SACK1E, LMTK2, TBCCD1, SPIDR, RIN3, SSX2IP, CTNNBIP1, PRKCH, ARPC1B, TMEM50B, TSPAN12, EGFR, SCARB1, SLC9A1, TMEM108, URI1, PGBD5, QNG1, PGM1, GSS, SF3A1, ELMO1, NUBPL, RND1, SLC25A45, KDM4C, PITPNA, CTBP2, AIFM3, AP2A2, RXRA, HNMT, SHB, SLC44A1, SLC9D1, SELL, DAPP1, UBR3, TCERG1, TTC28, WIPF1, NR0B2, SDCBP2, SYNGAP1, C1orf74, ARHGAP42, RBP2, BMP2, CPT1C, KLHL29, SMAD1, KCNN3, ARHGEF7, RNF166, XPNPEP1, PAQR5, TMIGD1, SEMA4A, ZNF827, ADAM28, AFAP1L2, TTC27, ADAP1, SIK2, ANKRD44, SLCO2A1, SFMBT1, SGMS1, CYRIB, GPR160, PRKAG2, AGPAT5, IL16, APPL2, TAX1BP1, CACNB4, PFKFB2, GATA6, CLCN3, GDF6, SMOX, CACNA2D3, ACSF3, GRAMD2A, CRAT, EHF, PPFIA3, DSCAML1, GDPD3, NACC1, NUAK2, LMO7, CAPN2, PPFIBP2, PPARGC1B, EXD3, ATP2C2, RBMS1, NOS1AP, CNNM4, LPIN1, LPCAT3, MX2, HK2, PARK7, CMAS, ISX, CPT1A, ARMC9, CAMKMT, CLTC, PHLDB1, RNASE4, SRD5A3, NR1I2, MIDEAS, SIPA1, CNOT1, CARD11, CCL25, MICOS10, SPHK2, ADCY9, ELP6, B3GALNT1, SLC45A3, SKI, CHST6, RAPGEFL1, PTAFR, SLC7A1, ANXA11, B3GNT8, AKNA, NTRK1, KLHDC4, FGD3, CTBP1, FADS2, MLXIP, MECOM, NTMT1, FAM76A, USP2, PREP, BTBD19, TMCO4, FAM13A, APLP2, ATP6V0D1, SERPINF1, STARD7, ST3GAL2, WSCD1, DENND2B, SNAI1, TBC1D10C, UBL3, GLYATL3, CBLL1, CDYL, FRAS1, C1orf162, KCNMA1, EEFSEC, EPHA2, CNTNAP1, IL18RAP, GOLM1, CD4, CALHM2, OXR1, NHERF1, BICD1, RNLS, PUM1, UBE4B, MAP7D1, PTPRE, KLF7, LRBA, MYO1A, DEPTOR, SH2D2A, ITGA11, SGK1, IVD, MAST2, PBX1, MLLT3, LEFTY1, SCNN1A, STARD10, CPM, GAS7, ANKRD36C, NHEJ1, FRMD4B, ABLIM2, SYTL3, TC2N, PAK1, POU2AF2, PLXNC1, SYNE3, NFYC, MCC, ZNF282, CASP1, ELMO3, FOXP1, NHERF4, EPS15L1, TMEM139, KYAT1, ANXA4, DIP2B, HIVEP2, GXYLT2, IFT54, FMNL3, SLC12A6, LRIG3, TBC1D1, SLA2, SPEG, MYO1D, SPNS3, CCHCR1, TMEM164, RHPN2, INPP4A, RAB8B, IGF1R, AKAP9, CUX1, MB, CHRNA6, GIMAP6, SNX32, ARHGEF3, GNB5, TOLLIP, PRDX5, FAT1, DOCK11, ARFGEF2, PRKAR1B, BMP7, BCAR3, TRAPPC9, ABCC11, RNF157, RFTN1, ARID1B, MUC12, NOD2, RAB25, SPPL3, BCAS1, KANK1, MAN2A1, COTL1, PPP1R16A, TIAM1, MAP3K5, ETV6, LRIG1, SLC38A1, FYN, EXOSC7, ZC3H12C, SERPINB5, CASP6, MAP3K13, ADAM19, SSBP3, PIK3AP1, FLNB, LY6G6C, NDUFA6, KRT8, G3BP2, SKAP1, ZC3H12D, TCF3, XYLT1, LARP1, TTC16, ABHD12B, STK3, GALNT2, NIN, FLI1, RUFY1, LIMK1, PHLDB2, DGLUCY, TRAT1, GRSF1, TMEM8B, INPPL1, ATP2B1, MEF2C, FAXDC2, ELK3, HNF4G, FZD6, KATNA1, SLC35D2, TAF4, ENTPD5, NIBAN1, DOCK8, GRID2IP, MMRN1, EVL, ST3GAL5, MCTP1, LFNG, DNAH17, TMEM156, RXFP4, SLC51B, BTBD9, CCR4, EPN1, MOGAT2, PKP3, ZC3H18, WDR37, PPP1R37, FBXO34, TMEM131, CNDP2, CD93, QKI, CD82, GPT, SLFN5, ATP11A, RPS6KA2, MPST, ZNF511, LDLRAD3, STK17B, DNAH6, FAT3, SMURF1, MBTPS1, PIK3R5, BST2, COXFA4L3, DUSP4, CYSLTR2, PRR15L, BLNK, SOX5, RPRD1B, INPP1, SSH2, EPHB3, BPHL, CLSTN2, PROM1, EXOC4, IL21R, FGFR4, TARBP1, MR1, CUL3, PLEKHG6, CAMKK2, MACIR, AOX1, KSR1, DPH5, SESN1, AACS, SLC1A3, MYO5A, COQ6, PASK, ORAI2, STK10, SHANK2, IQCK, ANKMY2, MYH9, RHOH, CYTH4, PPP2R5E, PTGDR2, AMOTL2, CDH1, CELF2, CHMP4B, MYO18A, RNF213, PRKCZ, CLC, SND1, TMCC2, CAMK2D, SLC16A5, PEAK3, RREB1, XPR1, SH3YL1, IL2RB, PAPLN, CACNA1C, EZR, RUNX1, POLN, GNGT2, FEZ2, HIVEP3, RABAC1, PCSK7, DTX4, SLC4A8, SH3RF1, FAM135A, ABAT, ZCCHC14, LCP2, NUDC, ERI1, GYPC, RNGTT, ST18, CASP5, AMBRA1, ASPG, BEND3, MCEMP1, BMERB1, SCARF1, TTC3, C21orf58, LYST, GLTP, HSD17B6, CARD10, BTLA, PRPF6, SIRAL1, FGFRL1, LPAR5, KDM2B, TAB2, ITGB7, BSPRY, GTF2F2, ZC3H4, XKR4, CELF1, CLDN4, MTUS1, DENND11, IQGAP2, SMARCD2, SNX4, COL4A2, ADARB1, RCC2, RAB17, ERGIC1, CDKL1, MRPL1, BASP1, ATXN7L1, DEGS2, ABL1, COQ8A, KCNE3, FOXO3, CRACD, PRMT7, MARVELD2, ATP8B1, TNFAIP8, HOXA10, LSM2, UBAC2, SLC25A25, SLC39A4, TMEM87B, MTA3, SH3PXD2A, MUTYH, VIL1, TTC33, SLC43A3, BABAM2, ALDH3A2, CDK14, POR, RAB1A, ZEB2, DSE, USP12, PKDCC, PARN, ZNF91, VEPH1, PDK2, CDC50B, SNED1, PRDM8, ACSL5, RAPGEF4, GNA11, RARB, CHDH, TFDP1, AFF1, UCK2, RPUSD4, ARHGAP22, CTSE, PTPRF, ST8SIA4, ECHS1, C19orf38, ADPRHL1, AGAP1, RGL1, ARHGAP25, DYM, CLYBL, APPBP2, TRIM25, NOS2, B4GALT1, TP73, NHLRC4, AQP8, SIPA1L3, CDON, FAM3C, MINK1, SLC9A3, BRME1, RASGRP2, FMNL1, TMEM51, KCNQ1, GMFG, KDM1A, FNBP1, APBA2, GREB1, SRC, ITPKA, NHSL3, RAB5A, PIP4K2A, PLEKHO1, SMARCA4, CLRN3, UBE2J2, POMT2, EXT1, IL17RE, MYO1E, CUBN, CCDC88B, PALLD, CNOT8, RARRES1, MAPKAP1, ZNF710, PLEKHM2, PLA2G4E, MTSS1, ZCCHC10, GRK5, RAB11FIP3, FBXW7, ARNT, CRYM, FURIN, ABHD11, COL23A1, INCA1, CAPN13, TNRC18, GPR18, ROR1, ST3GAL4, PACS2, ST6GAL1, PRDM10, TNS3, CD28, ZDHHC7, RETREG1, MVK, TEX2, UBP1, PUF60, IL20RA, SLC4A2, SLC24A1, EPS8L3, PDE1B, PACS1, NAV1, AGPAT3, LGALS4, PIAS2, IMMT, CELF3, PGM2, BCAP29, SLC12A2, SCARB2, SLC39A5, SYNM, RASIP1, GPX2, ZNF839, COG7, SLC6A19, CPEB3, CPSF4L, DAB2IP, CAMK1D, QSOX2, TMEM101, INPP5A, SFN, STEAP3, FRY, CAPZB, RASA3, ESPN, LOXL4, TMEM204, MICAL3, ALPI, PIK3R1, FNTB, AFG3L2, STX19, GNAI2, TMEM86B, DYNC1LI2, CDC42SE1, ACTN4, HK1, CREB5, NRP1, RTN4RL2, SORCS1, SNX18, SH3RF2, ZMIZ1, EPS8L2, MAP2K2, ALAD, ANKRD9, TPCN1, IL5RA, KAZN, SCN8A, TGFB1, SORL1, SPINT1, HPCAL1, PLEKHA6, FN3K, ARID5B, CGNL1, HSP90AA1, IFFO1, CA9, CD69, GTF2B, HEATR5A, TST, MAP4K4, VTI1A, RTF1, PPP1R14C, GPR183, BIK, ADAM12, LRRC8D, SORBS2, AKAP5, SLC25A20, ITPK1, CD48, SUMF1, NEDD4L, PEMT, DGKQ, DNAJC7, RARS2, EPN2, RIMBP2, ABR, DGAT2, LIMA1, LIMK2, LRCH1, RAB27A, PNLIPRP1, OVOL1, TTLL4, CPEB4, ADSS1, PCM1, PLA2G12B, SLC11A2, TP53INP1, GRAMD1C, TSPAN3, DDX31, GSPT1, TRAF7, EXOSC4, ATG4D, FHL3, SMPD3, SDK1, NRXN2, PTPRC, RAMP1, ADPGK, HDAC7, ERLIN1, ENTPD6, VIPR1, KEAP1, UBASH3B, TCF7L2, DNAJA4, SLC67A2, C12orf42, STK11, CAMTA1, FOXJ3, VPS13D, APOL3, TRAF3, ARHGEF16, ITGB4, MFN2, HNF4A, PLCG2, COX7C, RER1, ACAA1, IQSEC1, ARHGAP24, ADAM23, RNF121, PIP5K1B, SPRED2, LLGL2, CHN2, BLK, RHBDL2, NUDT5, SOX17, TMEM63A, IL1RN, ACAD9, MS4A8, B3GNT2, ZSWIM6, SCG5, R3HCC1L, NUMA1, TMED10, CLNS1A, PITPNM3, OPA3, PAX6, HIF3A, NCOA2, KATNIP, CHLSN, EXOC6, HOXB2, POFUT1, VPS37C, DNAJC3, ALPL, SPINT2, GPR15LG, GPR17, CMTM3, PCCA, WDSUB1, LYRM7, ADD3, SH2B1, CCN4, NLRP1, PANK1, CLNK, AVIL, GRAMD2B, MCTP2, FBXO17, TPST2, ASIC2, WNK4, ARHGAP15, CGN, ARHGAP45, ASPH, VSNL1, ANGEL2, UPF2, PIK3CG, PCBD2, RTL6, CPA6, TM9SF4, TMEM121B, RALGAPA2, RNF216, TMED6, TBC1D22A, TMEM242, STIM1, MED24, DHCR24, DTNB, PDE4DIP, AIFM2, CASZ1, CAPN8, VTCN1, TOM1L2, CCL20, STARD3, ZNRF2, TRERF1, FAAH, CHST15, RET, SLC7A7, CTDSP1, CERS6, SETD3, IKZF1, TRPS1, IFT140, AMMECR1L, ZNRF3, RHNO1, MAML2, FIG4, SPRY2, BCL11B, HIBADH, SCLT1, ACTR3C, FOXA3, DUSP2, ACADS, FXYD2, PSTPIP1, RAB11FIP5, CDC42BPG, LRRFIP1, ARHGAP26, GPD2, ZMYND11, TAF2, BACC1, AIM2, QSOX1, TXLNB, MCU, FOCAD, DOT1L, TLR1, IMPA2, NLRP6, PDIK1L, BAHD1, NCOA3, CD84, MAPKAPK2, BLCAP, SAMSN1, KIF26B, VAPB, SEMA6A, TRAPPC4, FARP1, WAC, BAIAP2, GINS2, XRCC3, CMKLR1, ZNF395, PPP1R16B, PGCKA1, GDA, MTF1, ARHGEF1, TRAF3IP3, EPB41L4B, CAPN9, GRB7, ACSS2, GPATCH1, TFF3, MGLL, MIX23, CACNA1A, CUEDC1, CANT1, GLYCTK, PRKCE, GMDS, TPP2, RAI14, DYSF, LRRC8C, PRRG4, NFATC1, WNK2, FOXP4, ARHGEF10, TCN1, ACLY, QTRT1, SLC19A3, DNAJC5, MAP2K6, RCOR1, PPP6C, DOCK5, TAMALIN, SBNO2, BACH2, TAGAP, NACC2, ITGA6, SIPA1L1, VWA3B, C3orf52, CCDC80, ERBB2, ZFHX3, IGFALS, LY6E, MAML3, DEPDC4, MICAL2, CCDC136, INAVA, NCK2, STAMBP, MACO1
